Paper: PMC13783570
Source: Rummagene, which extracts columns of genes from supplementary tables. Genes are given as human symbols even where the study used another organism, and not in the table's order.

Column: 12864_2026_13267_MOESM1_ESM.xlsx-Supplementary_Table_5-Unnamed_2
Genes (38): A1CF, AFP, AHSG, ASB4, CLDN1, DAB1, DUSP9, F13B, FBP2, FETUB, FGG, FOXA2, FYB2, GPC3, GPR156, GYS2, HNF4G, HSPB8, IGFBP1, IYD, MOGAT1, NNMT, NR5A2, OIT3, ONECUT1, PIK3C2G, PLP1, SERPINA5, SLC25A45, SLC2A2, SLC6A11, SMLR1, SOWAHB, SULT2A1, TARS3, TAT, TM4SF4, UPP2

Column: 12864_2026_13267_MOESM1_ESM.xlsx-Supplementary_Table_5-Unnamed_3
Genes (102): ADH4, AFM, AGMO, AGXT2, ALDH1A1, ALDH8A1, AMBP, ANGPTL3, ANGPTL8, APOH, AR, ASGR1, ASGR2, BHMT, C1orf116, C6, C8A, C8B, C9, CES1, CHRD, CIMIP4, CLDN14, CLDN2, COLEC11, CPN2, CRYM, CYP7A1, DNASE2B, EFNA4, ENTPD8, F11, F9, FGL1, FMO1, FMO3, FOXA1, GBA3, GDF2, GJB1, GOLT1A, GSTT4, HAO1, HGD, HMGCS2, HPN, HRG, IGSF11, IHH, IL22RA1, ITIH3, KCNN2, KIF21A, KLKB1, KNG1, KRT8, LBP, LECT2, LRAT, MAT1A, MBL2, MLXIPL, MMP7, MUC13, NR0B2, OGDHL, OTC, PAH, PCK1, PLA2G12B, PLG, PON1, PON3, PRODH2, RAB17, RASSF6, SALL1, SDR9C7, SEBOX, SERPINA11, SERPINA4, SERPINA6, SERPINA7, SFTPA1, SGK2, SHH, SLC17A4, SLC38A3, SOAT2, SPP2, SULT1B1, SULT1C2, SULT1E1, TF, TMEM82, TMT1B, TTR, UGT8, UNC93A, VWCE, WWC1, XDH

Column: 12864_2026_13267_MOESM1_ESM.xlsx-Supplementary_Table_6-Unnamed_1
Genes (22): A1CF, ADH1C, ADH4, AHSG, ALDH1A1, AMBP, APOH, C9, F2, FETUB, FGA, FGB, FGG, GC, HRG, KNG1, PLG, SERPINC1, SLC2A2, SPP2, TAT, TM4SF4
